Paper: PMC8144446
Gene lists read by software from the paper's tables and supplementary files (Rummagene). Names were converted to human gene symbols, whatever the organism studied; row order is not kept.

Column: fphar-12-660377.nxml--Gene
Caption: SYBR Green mixture (CWBIO, China) and gene-specific primers. The primers used for qRT-PCR were **Table 1**  Sequences of primers used for mRNA detection by qRT-PCRCD13ReverseEts2NRF1SOD1GPX1GPX2GPX3
Genes (6): ANPEP, GPX1, GPX2, GPX3, NRF1, SOD1
